Paper: PMC11430587
Source: Rummagene, which extracts columns of genes from supplementary tables. Genes are given as human symbols even where the study used another organism, and not in the table's order.

Column: biomolecules-14-01068.nxml-Table_1-Gene
Genes (7): SOX9, MMP13, ACAN, COL10A1, COL1A1, MMP1, COL2A1
